Paper: PMC7499198
Gene lists read by software from the paper's tables and supplementary files (Rummagene). Names were converted to human gene symbols, whatever the organism studied; row order is not kept.

Column: 41598_2020_Article_71307.nxml--Gene_ID
Caption: for EA (Supplementary Table 4). Only 34 genes shared between two ethnicities (Supplementary Table **5**)  Significant ADHD-associated non-coding SV-genes which have previously ADHD literature support in AA and EA, respectivelyAGBL1CAMK1DCDH13CDH23CHRNA3CLOCKCTNNA2GFOD1GPC5GRIN2AGRM5HCN1HTR1FHTR3BITGAEKCTD15LINGO2MYBPC1MYO5BNCKAP5NRSN1NTRK2SLC6A1SLC7A10TCERG1LTSPAN8
Genes (10): HTR1F, OXTR, CHRNA4, GRM5, GRIN2A, OPRM1, CHRNA3, MC4R, HTR2C, GABRG1

Column: 41598_2020_Article_71307.nxml--Gene
Genes (26): CDH13, HTR3B, HCN1, TCERG1L, CAMK1D, GPC5, AGBL1, CTNNA2, CDH23, SLC7A10, GFOD1, MYBPC1, CLOCK, CHRNA3, NCKAP5, MYO5B, LINGO2, GRIN2A, ITGAE, SLC6A1, NTRK2, TSPAN8, NRSN1, KCTD15, GRM5, HTR1F

Column: 41598_2020_71307_MOESM6_ESM.xlsx-overlap_AA_EA_meta_pV-Gene_ID; 41598_2020_71307_MOESM6_ESM.xlsx-overlap_AA_EA_meta_pV-Gene_ID_1
Caption: SVs in ADHD. The novel intronic SVs are listed in Supplementary Tables 3, 4, **5**  Supplementary Table 5
Genes (26): RNF214, MAL, CATSPERB, RFTN1, TTC28, HPCAL1, DNAH17, STMN3, HPD, ARHGAP42, ANXA10, ADAMTS16, ANKLE2, LRCH1, SNX7, CACNG4, ERICH1, SEC22B, ALDH3B2, ALKBH3, CCL3, PCCA, MEI4, FRAS1, AGBL1, MPEG1

Column: 41598_2020_71307_MOESM3_ESM.xlsx-2a-Gene_ID
Caption: ADHD patients (Fig. 1b), of those, 0.96% were classified as exonic, 0.59% as splicing, 4**2**  Supplementary Table 2
Genes (330): NXNL2, POLDIP3, CD44, KLLN, PTPN18, ZNF347, LRIG1, RGL3, ITGAM, FHIP2B, INSYN1, SLC35D2, LMLN, ABCB5, CYP2F1, PCDHA3, GPR42, MOB1B, ZNF562, KRTAP12-1, RFK, RHOQ, CLEC12A, LRCH2, OR4M1, TSACC, STX6, PDE8A, OTOP1, EXOC3, SORCS2, LOXL4, CLVS1, NLRP12, SEC31A, PTGIS, ABHD12, CAVIN1, IRGQ, SLC1A2, PCDHA5, CYP2A6, CYP2A7, OR5H1, RPL12, ADAM29, CORO2A, APOL1, ENTPD2, SCART1, CDHR5, CYP2A13, SLC22A31, KCNQ1, PRPH, FRMPD3, DTNB, METTL15, E2F2, PCDHA7, SLC35E2B, PIEZO1, KIAA0753, OR5H14, PRB2, CYP2B6, GPRASP2, ARHGAP42, OR5H15, MEGF6, PCDHA2, CAP2, KRTAP10-12, SCLY, MPP7, SPN, TIMM22, EIF4E, ZNF721, PCDHA6, TULP4, CERS3, LRRC56, PHRF1, PLCD3, TAF5L, SCT, SNX22, AIPL1, MTA3, TUBA3E, WDR72, PTDSS2, ABR, PLEKHG1, ANKFY1, MZT2B, PCDHA8, TGM4, SCARF2, PYGB, POGK, SVEP1, ZFP37, LRRIQ3, CNTNAP2, CCDC39, COL6A3, ELAVL1, DTD1, XRCC2, SLC35B3, EPHB2, PCDHA4, MED12L, BPTF, RETSAT, OR13C5, PCDHA9, HDAC5, GOLGA1, IPO9, ANKRD36B, HRAS, OR13C2, PSPC1, TAF1D, NXN, CTNNA3, CDK11A, EPCIP, ZNF726, MATR3, CCDC120, MYO18B, POLR3H, DMKN, TMEM74, FGGY, COL24A1, UTP3, STN1, ZNF343, PPP2R3C, KRTAP2-1, CACNB2, RPEL1, RBMX, LMNTD2, FAM47C, PIGF, NPIPB5, CNOT8, TRAPPC2L, ADGRA1, RFWD3, IDS, ELAPOR1, IQCC, TGOLN2, IFI44L, ENTPD6, GPRASP1, POTEF, KRTAP12-3, PRTG, CRK, C7, TIGD7, SAMD1, TSPAN33, SRSF6, ACYP1, LRRC32, KRTAP12-2, MYADM, XG, SYS1, NSA2, SPART, ZNF704, TNRC18, PVR, HSD17B12, ZNF396, CT55, OTOG, INS-IGF2, LAMA4, ARMCX5-GPRASP2, IGF2, PSG4, SPTY2D1, ANO9, HMGB3, ADCY6, CYB5R3, PCDHA1, ASPH, PSG2, MXRA8, FIGN, MYO15B, MYB, PABPC1, RAB6A, GPRASP3, ZNF141, RASSF7, TMEM168, KRTAP6-3, NUP160, REV1, KRTAP10-5, HNRNPU, CYP1A1, ZNF841, RNH1, KLK4, ASB15, HRNR, SMPD4, RAB11FIP1, TNFAIP8L2-SCNM1, VASH2, KRTAP12-4, FAM177A1, ATG9B, TECRL, FAM228A, IMP4, STAT3, FRMD7, SRP54, TBC1D1, BZW1, GOLGA6L22, CYP20A1, ANKRD36, SOX5, VMA22, ISM1, PLPP2, PSG9, KRTAP10-3, TPD52L1, SV2B, P2RY13, ERICH3, ARMCX5, MRPL55, MPV17L, ULBP1, ERC1, ZNF678, MSRA, TRPC5, CDK11B, LANCL1, KHDC1, ZNF107, PRAM1, KRTAP10-11, GOSR1, DRD4, SLC37A4, CYB5D2, SECISBP2, CEACAM18, SHANK2, CBFA2T3, ICE2, RHOT1, TEX12, YBEY, TMEM80, SLC12A6, GRIA4, AMN, MIA2, CHST5, CCDC73, PSG5, CHLSN, CFLAR, CASP8, MRPL35, PSG11, MAP4, FAM114A1, FAM194C, SOD2, IRF7, GOLGA6L1, KRTAP10-4, SAMD12, EPS8L2, ZDHHC3, LYSMD1, MXRA7, APOL3, RD3, CCDC74B, SLC6A12, MTLN, APOL2, UBN2, APOL4, HMGN2, TMEM231, MLLT3, POLD4, RFX1, MMP23B, DEAF1, RBMXL3, KRTAP10-2, DNAH14, MISFA, ZNF180, ZNF732, PDE6D, MAT1A, PRR13, BASP1, ADAMTS17, QTMAN, WSCD1, NACC2, XTBD1

Column: 41598_2020_71307_MOESM3_ESM.xlsx-2b-Gene_ID
Caption: ADHD patients (Fig. 1b), of those, 0.96% were classified as exonic, 0.59% as splicing, 4**2**  Supplementary Table 2
Genes (278): SPATA31C2, POLK, ZNF233, RTRAF, BARD1, SETD4, MAX, IQCE, RAD51AP1, GPBP1L1, NPM1, SLC6A19, HCN1, PURB, SPATA31C1, EXOC3, KRTAP10-4, ERN1, FPR3, PDE4C, PRRG3, KRTAP10-2, AKAP13, LSS, CDH1, MEAK7, ZNF229, SHROOM1, GRIK1, ZNF525, GCNT4, CEBPZOS, FPR2, CA11, TUBGCP2, CARS1, ZNF841, FOXP1, CHST6, ADISSP, APRT, PTTG1IP, FAAH, TMEM14A, LDLRAD4, TUBB8, UBXN11, SUPT20HL2, LAMTOR1, KRTAP10-11, FRA10AC1, PCDHB8, ZMYM5, MUC17, HCAR2, STMN3, SIPA1L3, SFTPB, KRTAP10-7, SKIL, WDR18, OTUD1, RFWD3, ZNF486, CERS3, DLG2, PAGE2, RLN1, RGS11, CYP20A1, ZNF816, SIGLEC11, URI1, RGL3, ZNF432, TRIM65, FGA, GATA5, PANK2, MOGAT2, ATP11A, RIPOR3, ICE2, PHLDB1, PRB2, CHRND, ZNF813, TTC12, KRTAP10-8, ZNF577, KRTAP10-10, SLIT3, ENTREP2, MTMR2, KRTAP10-9, MCM3, LYPLA1, CEBPZ, SLC8A1, ZNF615, NAP1L4, CKMT1A, ZNF585B, KANSL2, TRIM60, RBFA, KRTAP12-4, SRSF11, SLC51A, TLCD2, ADARB2, PBX1, CATSPER2, ARHGEF18, ZNF347, RETREG1, IMPG2, CPM, ZNF732, ZNF816-ZNF321P, BEAN1, TFCP2, BAZ1B, VPS35L, MAP3K21, SIGLEC16, TSPEAR, POU2F1, KRTAP12-1, AGAP2, DEFB136, FEZ2, OR51B5, PAQR8, ZNF462, ITGB2, ATF4, RPS2, TECTB, THPO, MT1M, CFAP47, INMT, OLFML2A, POLH, RNASE7, MGAT1, ZNF117, FAM86B1, GIPC2, ZNF274, KRTAP5-5, TVP23C-CDRT4, TOR3A, LRTOMT, ZNF454, ZNF676, ATP9B, ZNF208, GALNS, KRTAP10-3, MPHOSPH8, KRTAP12-2, KRTAP10-5, ZNF502, RHOF, BICRAL, MINDY4, SERPINA10, KRTAP12-3, KCNU1, ADAM29, KLHL25, ARMCX4, ADAMTS14, LRCH2, KRTAP4-9, KCNJ14, SCN1A, ZNF614, TMX4, TRAPPC2, SPRYD4, GLG1, BTBD19, PPP1R3B, SMIM8, ZMYM2, LCN6, BAIAP3, CUBN, IGF2, DIS3L, MUTYH, CCT5, PPP1CC, KCNJ16, KAT2B, GAPT, PANK1, ZNF613, NBPF20, DHX34, TRIM61, ANKRD13C, PDXP, GRWD1, ZNF649, KRTAP5-8, FAM234A, FAM8A1, CRX, TRAM2, ERV3-1-ZNF117, OST4, TMEM120B, CDT1, KRTAP10-6, ZNF350, PAGE2B, OR51F2, INS-IGF2, SLK, TVP23C, PSPC1, FAM78A, SRSF6, KRTAP10-12, PCDHB7, MAP2K7, AK2, ZNF616, PITPNB, ZNF100, FBXL5, FBXO44, SF1, C1QTNF9, BSN, ZNF765, LGALS9C, SPIRE2, OR2Y1, ZNF765-ZNF761, ADCY6, NDRG2, CTBP2, NOC2L, OPRK1, SAYSD1, MAP7D3, LCLAT1, CDK20, ATP8B3, RBPMS2, TAC4, KIAA1671, SHISA6, UCK2, ALPK3, SENP3, EFHC1, RBMXL3, LINGO3, FLG2, HLA-DRB5, SMAD9, DNAH6, ZNF213, MBL2, DBF4, KTN1, SAMD11, ZNF585A, RP1L1, ACSF3, MRPS16, PIK3C2A

Column: 41598_2020_71307_MOESM4_ESM.xlsx-supplementary_table_3_updated-Gene_ID
Caption: of non-coding SVs in ADHD. The novel intronic SVs are listed in Supplementary Tables **3**  Supplementary Table 3
Genes (518): SLC22A23, ZNF248, AHCTF1, BDH1, SMU1, SETD4, RNF138, HMCN2, CALCRL, WNT5A, PTK2B, RYBP, EIF3H, AVL9, HTR1F, RAB1A, SLC2A5, PRPF8, CRACR2A, EPS8L2, ATP9B, CFAP20, CHI3L1, RPRD2, SERPINA12, CXCL13, TMPRSS9, OR1M1, EMILIN2, OR52M1, FNDC3B, TRAPPC12, METTL13, DUSP4, SBK2, ZNF823, PALM2AKAP2, OR7G2, XG, ATAD3A, CTH, CNOT6, CENATAC, RPGRIP1, CCL28, MEAK7, CLUL1, POLE, GABRA2, ERVMER34-1, ALG10B, PRKCG, MYSM1, PIGN, ODF4, ERICH1, GPR42, GFI1, VWF, ITGA9, PUS7L, KDM5D, ZBED8L, NLGN4X, RORB, NLGN4Y, GLT1D1, RHPN1, ADAMTS12, SFI1, FAM168A, STX7, FCRLA, IPO11, RNF149, MROH1, CADM1, TXN2, VWDE, CEP350, HLA-DRB5, DMXL1, NBPF19, MRPL28, UGT2B28, COL23A1, P2RX1, CDRT4, UFM1, OR4N4, PROS1, CIMAP1A, RNF214, PLB1, IFT122, CEP85L, ACSM3, OSCP1, CCSER2, PLN, LRCH1, CLSTN2, VGLL4, RNF216, AKR1C8, ABCC2, DEFB112, KLHL1, TGIF2LY, KRTAP9-7, SNAP29, NNT, HPD, SIK1, UACA, CNKSR3, DOCK9, B3GAT1, GNAT3, TCEA2, GLT8D2, GSDMD, UCN3, GPATCH2, DCPS, ANKUB1, SCAF4, TAL2, MAL, USP22, OR7G3, PIK3C2A, TNPO3, TIMD4, LBHD2, TTN, NLRP5, EMCN, SNTG2, DPP8, CCDC40, CAND1, AKR1C4, GP6, INPP4B, CATSPERB, DNAH9, TTC28, TMIGD1, KLF5, IL31RA, ZNF573, FIGN, MSLN, CACNA1H, SAA2, ANXA10, MKNK2, CD226, CDH4, TMEM161B, ZFAT, CPE, NOM1, CSMD3, CHRM3, CSNK1G3, SERBP1, SLC25A33, JAKMIP3, OSTM1, TUBB4A, ZNF766, KLHL30, NXT2, FOXJ3, NPNT, TESMIN, KBTBD3, LRP5, VAC14, GKAP1, SLC8A3, KY, EYA4, PARP11, MEI4, FOXO1, ERRFI1, P2RY1, CENPH, COL18A1, TEX11, CERT1, RBM17, HLA-F, TM6SF1, FARP2, PTP4A1, CYP26A1, ARHGAP42, STMN3, DONSON, CHSY3, CCDC61, HAND1, TMPRSS2, MPEG1, SLC2A7, PIR, DCAF1, ANKRD62, MVB12B, ABCA1, PDE4B, ZNF543, ALKBH3, CHRM2, CNTLN, ARHGAP44, MTHFD2L, OTUD1, ATOH7, ZC2HC1B, GRIP1, YAE1, CACNG4, UBTFL1, SS18L1, PSG1, PPP1R3B, CD82, SKAP2, TXNDC9, TANC2, ESRRG, RIGI, MAL2, AMZ2, KDR, GALNT10, CAMK1D, HS3ST2, KHDRBS2, RNF125, PHACTR1, IRF4, PGS1, ZNF157, ABI3BP, ROR2, HPCAL1, CRPPA, ATRN, PNPLA1, HS2ST1, GRIN2A, ZNF71, VPS53, DNAH17, PAXIP1, GZMM, TAF1B, UST, MALRD1, TNFSF14, TMC7, TRAPPC8, TBL2, ANO6, HNRNPU, SLC22A2, ZGRF1, POLRMT, RFTN1, TAF3, SLC25A46, TSPAN8, POLR3A, HIRA, ARL17B, DSCAM, STK32A, ANLN, RSPO4, SEMA5B, TCERG1L, PRKRA, CD163L1, DUSP26, ASCC3, RELB, TRPM4, CHD4, SLC6A1, WDR70, NUP50, C6orf15, DPP10, RAPGEF2, AACS, ELAC2, PTBP3, MARCO, COLEC10, CTBP2, ADGRL4, ACVR2A, PRDM9, PLCL2, SLC38A6, KRT75, TDRD5, SCGB3A2, CCDC172, PLXNB2, CMTM7, RFC5, CTNNA2, ZNF267, TVP23C-CDRT4, A4GALT, ADAMTS16, NIPAL3, EPS15, SEC22B, CPA3, FAAH2, MUC16, SNX7, KCNAB2, KIAA0930, TBC1D9, DUSP12, FMO2, SLC9A8, RGS12, SNTB1, DNAI4, OPA1, PARD3, KANK4, TMTC1, ANKLE2, PLCH2, RAB7A, MLYCD, KRTAP21-3, FSCB, ZNF317, PPP3CC, SLC7A10, DNAH8, CFAP58, CALU, AGBL4, IRX5, SDCBP, PPP4R2, KLHDC1, DYRK3, PHACTR4, PALMD, SLC5A8, ZC3H7B, PMP22, ATF6, GATA5, MYOM2, CCDC73, C5AR1, CHEK2, DNTT, AGBL1, DEPDC1, ATP6V1E2, SPATS2, RSU1, COL19A1, PATL1, SERPINE1, JAK1, CDC42EP4, WNT9B, AMPH, SRY, CERS6, UBE4B, LRRC37B, HTR3B, MAP7, ADK, CUL2, DNAI2, TMEM38B, STAG2, AP4E1, PRDM2, FAM151B, ZNF536, BICD1, MYCBP2, LFNG, OR2T7, SIL1, MEGF10, FRAS1, TGM7, IFT52, CLPSL2, ANKMY1, WFDC2, ACER2, RALYL, OPCML, MAPK1, SH3GL2, ACOT11, CNOT6L, BSPH1, NTRK2, MRPL1, RNF169, NUP58, MAPK11, FCRLB, MED12L, SCAF8, ABHD12B, ZSWIM3, AGAP1, PJA2, P2RY14, TRIB1, ZNF652, HABP4, PRKAR2A, VWC2, MTUS1, GAS7, SEZ6L, CPEB3, ICA1, ARPC2, LMLN, LRRC7, TMEM108, PLPPR4, CDC50B, HNRNPA3, BCL2, HCN1, UBE2N, USP28, KLHL5, FBXO28, TTC8, GAREM1, FOXI2, A4GNT, PTGER3, HLA-C, EFCAB5, ARK2N, DCHS2, BRF1, ORC5, UBE2E2, RPS15A, SINHCAF, ACVR1, CAMKK2, SEC14L1, FREM2, LMCD1, PLD1, WLS, PKHD1, PRAMEF1, GBA3, UGT2B15, NRSN1, PAIP2B, AFF1, FZD9, CEP78, AIG1, FKTN, TANGO6, SOBP, NID2, NFIB, BNC2, SPOCK1, SPAG17, GPIHBP1, LTBP4, PCCA, ALDH3B2, JPH1, SLC1A6, SPACA1, CCL3, NALF1, NOX4, DDIAS, OR7G1, MEP1B, ALDH1B1, CBY1, VPS28, NAT1, ZNF438, WWP1, PAK4, PRKCH, LBP, EHD2

Column: 41598_2020_71307_MOESM7_ESM.xlsx-supplementary_table_6-Gene_ID
Caption: exonic deletion in IQSEC3 passed the ethnicity meta-analysis (p value = 0.0083, Supplementary Table **6**)  Supplementary Table 6
Genes (193): ZNF317, CRYL1, TRPM3, SS18L1, CDC42EP4, CFAP58, CYP2C8, ALKBH3, BICD1, SLC6A13, ITFG1, GYG1, ESCO2, RBM26, ZNF71, DNAH10, LRRC9, KANSL1, YAE1, TRPM1, RPRD2, ITGA9, ARHGAP42, TMEM108, MROH1, OR7G2, CDH13, STH, WASF2, TBC1D16, CACNG4, CHEK2, OR1M1, TNFSF14, ACOT11, EHD2, CTH, OLA1, GPD2, RSPO4, MYBPC1, ZFAT, POLR1F, ANKRD36B, CSMD1, LRRC37B, NBPF19, PCCA, TET3, DCAF1, SLC9A8, SCGB3A2, ZNF536, TYW1B, TXN2, AGAP1, SPOCK1, CDH8, SLC25A33, TP53I11, ARL15, ICA1, QTGAL, RASSF3, PGS1, KLHL18, MACF1, CD81, STK32A, EMID1, ZNF92, PROS1, ZCCHC17, ERVMER34-1, TBL2, FZD9, PNPLA1, CRHR1, PPEF1, MTMR10, GP6, ADCK1, CDH23, PRDM16, KIF5B, HNRNPU, LIPI, NNT, MEGF10, ADGRL4, SNX27, HFM1, BBS9, LDB2, TTC28, BTNL9, PHACTR4, KHDRBS2, SRY, OR7G1, OTUD7A, MMP24-AS1-EDEM2, OR4N4, CCSER2, SPRY3, TBCD, FAAH2, JARID2, ACVR2A, MUC16, KLHL1, UBASH3A, LRP2, ANKRD62, ZNF148, PTEN, CCDC40, ATF7IP, RNF214, DNAH5, NLGN4Y, NUMB, INSIG2, NOMO1, IFT52, OLFM1, KLF13, EDN3, AGRN, FNDC3B, TGIF2LY, EMCN, PRKCZ, ESRRG, CYP51A1, LAX1, RORB, UBE2G2, C5AR1, MRPL42, CHD4, AHCTF1, VSIR, SYNE2, PPP3CC, RELB, MPEG1, ZNF37A, TAF3, OR11H12, OR7G3, SLC22A23, TMPRSS9, SNX7, CADM1, SLC22A2, AFAP1, DDIAS, GARIN5B, KCNB2, PAGE1, NLGN4X, SEC22B, OSBPL6, IQSEC3, RFFL, PBK, HPCAL1, TTN, RARB, HIRA, AIG1, CCL3, SHANK1, TRIB1, ATOH7, SNTG2, SCNN1A, XG, CIMAP1A, IKBKB, NRAP, PTPRD, ERICH1, FAN1, IPO11, SCAMP1, PSG1, PHKB, ATAD3A, RNF169, SVOPL, RFTN1

Column: 41598_2020_71307_MOESM5_ESM.xlsx-supplementary_table_4_updated-Gene_ID
Caption: non-coding SVs in ADHD. The novel intronic SVs are listed in Supplementary Tables 3, **4**  Supplementary Table 4
Genes (360): ADCY1, PCDH11X, THSD7B, GLIPR2, BLOC1S2, ALKBH3, QTGAL, BEND3, NCKAP5, TECPR1, TFAP2E, PAGE1, KLHL18, SYT8, SPHKAP, EMG1, RASSF3, TAFA4, IARS2, SMCHD1, BOC, CPNE1, OR1A1, ZNF813, XG, BHLHE23, GNA15, ITFG1, KYNU, PBK, MGAT4C, TMEM68, ZNF468, PCNX4, JARID2, PIEZO1, ZNF713, TMEM132D, RUNX1T1, A2ML1, MICOS10, ESYT2, SLC9A3, EDN3, LPCAT3, GYG1, ZNF148, SUMF1, MREG, ITGAE, HFM1, FRAS1, GREM2, KMT5A, KCNB2, MIB1, ARHGAP6, POLR1F, PALM2AKAP2, SPRY3, EBF2, OR11H12, KIAA0825, VIPR2, CASR, CORO2B, MAPK10, ZFP90, TTC28, CGRRF1, KLF12, TRPM1, C8orf44-SGK3, GATB, C8orf34, ZFP91, LHFPL6, FN3KRP, OLFM1, LIPI, GOLGA3, ULBP1, PLLP, FAM181B, MID1, ADH1B, TET3, UBE3D, AGFG1, MUC17, CRMP1, PAX5, AHCYL2, GPD2, TRHDE, IQSEC3, LEPR, RNF212B, ITIH5, FRMD4B, MYO5A, CCL3, COL6A1, SLC45A4, ZNF623, KIAA1549L, DPM3, SIK3, SCNN1A, NHSL3, SNX7, ALPK2, BCKDHB, SGK3, MT4, OTOR, GABPB1, DNAH17, TSPAN18, FGL1, RELN, SPATA13, AFAP1, MKRN2, BTNL9, GNG7, CDK15, TRPM3, USP14, IKBKB, TRIM27, SHROOM4, CACNG4, GJA3, SZT2, RNF182, PTCHD3, ZNF787, TMEM91, CCDC169-SOHLH2, MPEG1, CLOCK, LSM14B, ZYG11B, NBPF8, CTDP1, COL26A1, MMP24-AS1-EDEM2, ZNF761, ZNF827, RFTN1, NFATC2, LPIN1, FAN1, HPCAL1, CSMD1, CDH13, ZNF783, HDHD3, RBM12, ANKRD36B, MS4A4E, MICOS10-NBL1, MGAM, CRHR1, ST6GAL1, FIGNL2, ULBP2, MTFR1, CAMKMT, SYNE2, RPGRIP1L, GTF2H1, BHMT, TYW1B, CAV1, SYT14, LAX1, LGALS8, RNF214, XXYLT1, ADAMTS16, LINGO2, ZCCHC17, SVOPL, KIF5B, CNTNAP5, MAP3K4, MEI4, RPS6KA2, TBC1D16, PRKAR2B, KLHL6, PKIA, ERAP2, OR7C2, RARB, OSTN, DLGAP4, UPF2, ZFPM2, DOK7, SLC12A7, ANKLE2, ALG6, EIF2B3, PPP5C, CD163, PPFIBP2, GPC5, TMC1, RFX3, STMN3, RHBDL3, SDHAF3, LYN, ORAI2, GFOD1, IFT54, FMN1, BCL11B, SLC6A13, EPHA8, PLIN3, TAS2R5, AKAP19, SCAMP1, GSTA1, CCDC169, RPL10L, PCCA, TMPRSS11B, OTUD7A, TBC1D5, CYBRD1, MYT1, GBE1, TIMCC, FAF1, COL17A1, LRP2, SLCO2A1, MYH11, TGFBRAP1, ADCK1, NFKBIB, OSBPL6, TPCN2, CHRNA3, KRT8, KLHL3, UBASH3A, ANXA10, HDAC9, CEP120, NLRP12, ERICH1, ZNF37A, NDST4, KCNK2, PRDM16, CYP2C8, ARL15, NUMB, DYSF, XKR9, ARRDC5, MAL, FBXO11, ABCD2, GPRC5D, SLC22A25, CRIP2, NFKBID, ZNF765-ZNF761, PPEF1, VSIR, SMTNL2, FEZ1, AFG1L, DRC11, NAA15, RRBP1, OLFM3, ATAD5, SLC22A24, PTPRD, IL5RA, CUX1, RBM26, PHKB, WDR86, GARIN5B, SYT4, INSIG2, ARHGAP42, EDEM2, SPNS3, MTMR3, KCTD15, ODF1, LAMC1, EIF4G3, NRAP, CYP51A1, SPATA9, MRPL42, GUCY2C, ARHGEF11, ASPSCR1, HPD, MACF1, MRPS35, AGBL1, USP13, LDB2, GRM5, GPAA1, OLA1, MYO5B, CDK11B, FOXN3, AGPAT5, UBE2G2, MTMR10, SEC22B, KLF13, CDH23, MYBPC1, TP53I11, LMX1A, GALNT13, ATF7IP, CPNE7, NOL10, BBS9, ZNF737, TNR, SLCO1B1, ATP8A2, WASF2, POPDC1, LYRM4, LARS2, CATSPERB, FOXRED1, ADAM9, GRXCR1, ALDH3B2, PTEN, ADGRG2, CFAP47, ARHGEF16, ZDHHC11B, ABCC10, DNAH5, LRCH1, SHROOM3, ESCO2, HINT1
